Paper: PMC12171173
Gene lists read by software from the paper's tables and supplementary files (Rummagene). Names were converted to human gene symbols, whatever the organism studied; row order is not kept.

Column: 72_EJ25-0035.nxml-Table_1-Gene_name
Genes (50): ARNT2 LHX4 FGF8 LHX3 GPR161 PAX6 PNPLA6 B3GAT3 SALL4 CSNK2A1 FOXA2 NKX2-1 LAMB2 GLI2 TBC1D32 SEMA3A CHD7 MAGEL2 POU1F1 HESX1 BRAF NFKB2 BLM HNRNPU FGFR1 HHIP SHH RNPC3 RBM28 TCF7L1 IGSF1 SOX2 IGSF10 PROP1 IFT56 CHD2 WDR11 TGIF1 PROKR2 POLR3A OTX2 CDON ROBO1 GLI3 SIX3 SMCHD1 SOX3 BMP4 L1CAM GNAO1
